Paper: PMC4428234
Gene lists read by software from the paper's tables and supplementary files (Rummagene). Names were converted to human gene symbols, whatever the organism studied; row order is not kept.

Column: 12859_2015_591_MOESM3_ESM.xlsx-Sheet1-Protein
Genes (1385): A1CF A2M ABCF3 ABCG5 ABHD16A ABL1 ACAN ACAP3 ACHE ACTA1 ACTB ACTG1 ACTN1 ACTN2 ACVR1 ACVR1B ADAM15 ADAMTSL4 ADAP1 ADCYAP1 ADD1 ADRB2 AFDN AGER AGK AGO2 AGR3 AGRP AGT AGTPBP1 AGTRAP AIMP2 AK5 AKAP5 AKT1 AKTIP ALAS1 ALDH2 ALDOA ALOX5 ANK1 ANP32A ANXA11 AP1G1 AP1M1 AP2B1 APBA1 APBA2 APBB1 APC APOA1 APOB APP APPBP2 APPL1 APTX AR ARAF ARF1 ARF3 ARFGAP1 ARHGAP1 ARHGDIA ARIH2 ARL4D ARL6IP1 ARNT ARPC3 ARPC4 ARR3 ARRB1 ARSL ASCC2 ASF1B ASGR1 ATF4 ATF7IP ATG12 ATN1 ATOSB ATP5F1B ATP5F1C ATP5MF ATP6V1E1 ATP6V1G1 ATXN1 ATXN1L ATXN3 ATXN7 AURKB AXL B2M BACH1 BAD BAG6 BAIAP2 BAK1 BANP BAP1 BARD1 BCCIP BCL2L1 BCL6 BCL9 BDNF BECN1 BEGAIN BEND7 BET1L BEX1 BIRC2 BLOC1S6 BMP2 BMPR1B BMPR2 BNIP3L BOC BOP1 BRCA1 BSCL2 BTK BUB1B C1QA C1S C2 C3 C9 CA12 CACNA1A CALCOCO1 CALCOCO2 CALCRL CALM1 CAMK2A CAMK2G CAMK4 CAPN2 CASK CASP1 CASP3 CASP8 CBX1 CBX5 CCDC112 CCDC33 CCDC85B CCDC90B CCK CCL20 CCL21 CCL5 CCL7 CCNB1 CCNC CCNDBP1 CCNK CCR1 CCR10 CCR5 CCR8 CD14 CD247 CD27 CD28 CD2AP CD3E CD40 CD47 CD79A CD81 CD82 CD8A CD93 CDC25A CDC27 CDC34 CDC37 CDC42 CDC42EP2 CDC42EP4 CDC5L CDC73 CDCA3 CDH18 CDK1 CDK11A CDK11B CDK2 CDK2AP2 CDK4 CDK5RAP3 CDK9 CDKN1A CEBPB CELA1 CELSR2 CELSR3 CENPT CEP126 CEP19 CEP63 CEP72 CEP76 CFL1 CGA CHAF1A CHD3 CHFR CHGB CHMP4B CHTF18 CIAO1 CIC CITED2 CLDN1 CLEC4G CLK3 CLOCK CLSTN1 CMTM5 CMTM6 CNOT2 CNOT7 CNTFR CNTN1 CNTNAP4 COG2 COG4 COIL COL4A2 COL5A1 COL7A1 COL8A1 COMMD1 COMMD8 COPA COPB1 COPG1 COPS4 COPS5 COPS6 COQ9 CORT COX17 COXFA4L2 CPSF4 CPSF6 CREB1 CREB3 CREB3L1 CREBBP CRK CRMP1 CRX CRYAA CSF1R CSF2RB CSK CSNK1A1 CSNK1E CSNK2A1 CSNK2B CST3 CSTF2 CTBP1 CTBP2 CTNNB1 CTNND1 CTSB CTSL CUBN CUL1 CUL3 CXCL10 CXCL13 CXCL8 CXCR1 CXXC1 CYB5A CYCS CYP11A1 CYTH1 DAG1 DAZAP2 DCC DCN DCP1A DCTN1 DDB1 DDIT3 DDR1 DDX20 DDX24 DDX39A DDX39B DEAF1 DENR DFFA DHH DHPS DIS3 DISC1 DLG3 DLG4 DLST DMTN DNAJB11 DNM2 DNMBP DPP4 DPPA2 DRD1 DRD2 DROSHA DTNB DTNBP1 DTX2 DUSP23 DVL2 DVL3 DXO DYNC1I1 DYNLL1 DYNLL2 DYNLT1 E2F1 ECHS1 EDA EDC3 EDN1 EEA1 EEF1A1 EEF1G EFEMP2 EFHC2 EFNA4 EFNB2 EGF EGFR EHMT2 EIF2AK2 EIF2B2 EIF2S1 EIF2S2 EIF3F EIF4A3 EIF4E EIF4EBP1 ELAVL1 ELOA2 ELOC ELP1 EMD EMG1 ENAH ENDOV ENO2 EP300 EPB41L3 EPB42 EPHA4 EPHB1 EPOR EPRS1 EPS15 EPS8 ERBB2 ERBB3 ERBIN ERCC3 ERVW-1 ESR1 ESR2 ESRRG ETFA ETHE1 ETS2 EWSR1 EXOC1 EXOC2 EXOC4 EXOSC10 EXOSC4 EXOSC5 EXOSC6 EXOSC8 EXT2 EZH2 EZR F10 F13A1 F2 F3 FANCA FANCD2 FANCG FARSA FASLG FATE1 FBF1 FBXW7 FCHSD2 FDFT1 FEZ1 FGF2 FGFR2 FGFR3 FHIT FHL2 FHL3 FKBP1A FKBP8 FLII FLNC FLT1 FMR1 FN1 FNTA FRA10AC1 FRZB FTSJ3 FUBP3 FURIN FUS FXR1 FXR2 FYN GABARAP GABARAPL2 GADD45G GAPDH GBP7 GCA GCH1 GCOM1 GDF9 GDNF GEM GET4 GFI1B GFRA1 GGA2 GHRL GLRX3 GLUL GMCL2 GNA11 GNAI3 GNAO1 GNAQ GNB1 GNB4 GNB5 GOLGA2 GOLGA4 GOLGB1 GOLM1 GORASP2 GOT2 GPS2 GPSM2 GRAP2 GRB2 GRIK2 GRIN1 GRIN2B GRK2 GSK3B GSTK1 GSTM3 GTF2A1L GTF2H1 GTF3C4 GUCY2C GYS1 GZMB H2AX H3C1 H4C1 HAP1 HAUS6 HBA2 HBB HCN2 HDAC1 HDAC2 HDHD2 HERPUD1 HFE HGF HGH1 HIF1A HIP1 HIPK3 HLA-A HLA-C HLA-DQA1 HLA-DRA HMG20B HMGA1 HMGCL HNF1A HNRNPA1 HNRNPK HOMER1 HOOK2 HOXA5 HOXB6 HOXB9 HOXC11 HOXC9 HOXD4 HPS6 HRAS HSP90AA1 HSPA5 HSPB3 HSPB8 HSPD1 IAPP ICAM3 IER3IP1 IFIT3 IFNAR1 IFNAR2 IFNGR1 IFT25 IFT38 IFT54 IGF1 IGF2 IGFBP3 IGSF1 IKBKE IKZF1 IL10 IL12RB2 IL13 IL17B IL17RC IL18 IL1R2 IL22 IL2RB IL2RG IL5RA IL6ST ILK IMMT INHBA INS INSIG1 INSL3 INSR IPO13 IQCN IRAK4 IRF2 IRF4 IRF9 ISG15 ISG20L2 ITCH ITGA4 ITGA5 ITGAL ITGAV ITGB1 ITGB3BP ITGB4 ITPR1 ITSN1 ITSN2 JAK1 JPT1 JUN JUP KARS1 KAT2B KAT5 KAT8 KCNA2 KCNJ11 KCNJ12 KCNJ3 KCNJ6 KCNQ1 KCTD17 KDR KEAP1 KEL KHDRBS1 KIFBP KIT KLF10 KLHL12 KLHL2 KLRD1 KLRG1 KMT2A KPNA1 KRIT1 KRT15 KRT20 KRT9 KRTAP4-12 KRTAP5-9 KXD1 L1CAM LAMA5 LAMTOR3 LAT LCK LDB1 LDHA LDLR LDOC1 LEF1 LEPR LGALS3 LMO3 LMO4 LNX2 LPL LPP LRIF1 LRP6 LRP8 LRPAP1 LRRCC1 LRSAM1 LSM1 LSM7 LST1 LTA LUC7L2 LURAP1 LYN LZTR1 MACF1 MAD2L2 MADD MAFG MAGEA1 MAGEA11 MAGEA6 MAGED1 MAGI1 MAML1 MAP1LC3B MAP3K10 MAP3K14 MAP3K2 MAP3K20 MAP3K4 MAP3K5 MAP4K2 MAP4K4 MAPK1 MAPK10 MAPK13 MAPK14 MAPK3 MAPK6 MAPK8 MAPK8IP2 MAPKAPK5 MAPT MARK2 MARK3 MAST1 MAVS MAX MBD4 MBIP MBP MCM2 MCM3AP MCRS1 MDFI MDH2 MDM2 MED10 MED19 MED23 MED28 MED31 MED8 MEGF10 MEIS1 MEOX2 MFAP2 MID2 MIS18A MKI67 MLH1 MLLT3 MLPH MLX MMP14 MMP2 MMP9 MOB1A MOB4 MPDZ MPHOSPH6 MPP3 MRFAP1L1 MRPL20 MRPL38 MSN MSX2 MTA1 MTMR9 MTOR MUC1 MUSK MVP MYC MYCBP MYD88 MYH9 MYOD1 MYPN NAA38 NAGK NASP NAT9 NCAPH NCAPH2 NCBP1 NCF2 NCK1 NCKAP1 NCOR1 NCSTN NDC80 NDEL1 NDUFV2 NECAB2 NECTIN2 NEDD4 NELFCD NEU1 NFATC2 NFIC NFKB1 NFYC NHERF1 NHERF2 NINL NIPSNAP3A NKX2-5 NLRP1 NME1 NME3 NME5 NMI NMT2 NOA1 NOS3 NOTCH1 NOTCH3 NOXA1 NPAS2 NPPA NPR3 NPY NR1H2 NR1I2 NR2F2 NR3C1 NR4A1 NR5A2 NRAS NRCAM NRF1 NRP1 NRXN1 NSFL1C NSG2 NTN1 NTS NUB1 NUDT18 NUDT21 NUDT3 NUP133 NUP62 NUP93 NUTF2 NXF3 ODC1 ODF2L OGT OLFM2 OVGP1 P4HB PABPC1 PACSIN1 PAF1 PAFAH1B1 PAFAH1B2 PAK1 PALS1 PAM16 PARD3 PARD6B PARP1 PARVA PAWR PAX3 PAX5 PAX9 PAXIP1 PBX1 PBX2 PCBD1 PCBD2 PCBP1 PCGF2 PCNA PCYT2 PDCD6 PDE9A PDGFRA PDHA1 PDHX PDK2 PDPK1 PDZD2 PDZK1 PEA15 PER2 PEX19 PEX5 PEX6 PFDN1 PFN2 PHC2 PHGDH PHKB PHYHIP PIAS1 PICK1 PIGK PIK3CA PIK3R1 PIK3R3 PINX1 PIP PISD PJA1 PKD1 PLA2G10 PLAT PLAUR PLCG1 PLCL2 PLEKHA5 PLEKHF2 PLEKHJ1 PLEKHM2 PLG PLIN3 PLK1 PLN PLOD3 PLSCR1 PLXNA2 PLXNB1 PLXNB3 PNLIP PNMA1 PNN POLD1 POLG2 POLR2A POLR2C POLR2E POLR2J POLR3D POMC POU2AF1 POU2F1 PPA1 PPARGC1B PPBP PPCDC PPFIA1 PPIA PPID PPM1F PPP1CA PPP1CC PPP1R15A PPP1R16A PPP1R3C PPP2CA PPP2R1A PPP3CA PPP4C PPP6C PQBP1 PRDX1 PRKAA2 PRKAB1 PRKACA PRKAR1A PRKAR2A PRKCA PRKCB PRKCE PRKCG PRKCH PRKD2 PRKDC PRKG1 PRKN PRLR PRMT1 PRMT5 PROS1 PRPF4 PRPF40A PRPH2 PRRC2A PRSS23 PRTFDC1 PSAP PSD PSEN1 PSEN2 PSMC5 PSMD14 PSMD2 PSME1 PSME3 PTBP1 PTHLH PTK2 PTN PTPN11 PTPN12 PTPN6 PTPRJ PTS PTTG1 PUF60 PYCARD RAB11A RAB11FIP3 RAB1A RAB27A RAB2A RAB3A RAB3IP RAB5A RABAC1 RABGEF1 RABIF RAC1 RAD51 RAD51D RAD54B RAD9A RAF1 RAG1 RALBP1 RALGDS RAN RANBP10 RANBP2 RAP1A RAP2A RAPGEF2 RARA RARB RASSF1 RB1 RBBP6 RBCK1 RBFOX1 RBL2 RBM8A RBPMS RCHY1 RCOR1 RECQL5 RELA RFXANK RGS16 RGS19 RGS2 RHO RHOA RHOB RHOG RHOXF2 RIBC2 RIC8A RIGI RIMS1 RIN3 RING1 RIPK1 RIPK2 RLIM RMDN3 RNF11 RNF4 RNF8 RNH1 RNPS1 ROBO2 RPL35 RPL8 RPLP0 RPLP1 RPN1 RPS26 RPS27 RPS27A RPS3A RPS6KA5 RPS6KB1 RPSA RPTOR RRAGB RSRC1 RTN4R RUNX1 RUSC2 RUVBL2 RWDD1 RXFP1 RYR1 RYR2 S100A4 S100A8 S100B SAP25 SAT1 SCAND1 SDCBP2 SEC13 SEC23B SEC24A SEMA7A SEPHS1 SERPINA3 SERPINA4 SERPINC1 SET SETDB1 SF3A2 SF3B4 SFI1 SFN SGSM2 SGTA SH2B1 SH2D1A SH2D4A SH3BP4 SH3GL2 SH3GL3 SH3KBP1 SHANK1 SHC1 SHCBP1 SIAH1 SIN3A SIRAL1 SIRT1 SIX1 SIX4 SKA1 SKIC2 SKIL SKP1 SKP2 SLC3A2 SLC4A1 SLC9A3 SLIT2 SLU7 SLX4 SMAD1 SMAD2 SMAD3 SMAD4 SMAD5 SMAD7 SMAD9 SMARCA2 SMARCA4 SMARCA5 SMARCC1 SMC2 SMC3 SMG1 SMN1 SMURF1 SMURF2 SNAP23 SNAP25 SNAP29 SNAPC4 SNAPC5 SNCAIP SNIP1 SNRPA SNRPG SNTA1 SNU13 SNX1 SNX2 SOD1 SOX30 SP1 SP110 SP8 SPAG5 SPG21 SPINK7 SPOP SPRY2 SPTBN2 SQSTM1 SRC SREBF2 SRF SRGN SRP14 SRSF2 SS18L1 SSBP3 STAC STAM2 STAT1 STAT5A STAT6 STAU1 STC2 STK11 STK24 STK36 STK4 STRN4 STT3A STUB1 STX11 STX1A STX4 STX5 STX6 STX7 SUCLG1 SUFU SUGT1 SULT1E1 SUMO1 SUMO2 SUPT5H SURF2 SYK SYT17 SYVN1 TAC3 TADA3 TAF1B TAP1 TARBP2 TBC1D4 TBK1 TBL1XR1 TBP TCAP TCEA2 TCEANC TCF12 TCF3 TCF4 TCL1A TDRD7 TEAD1 TEK TEKT4 TENT5A TERF2 TERT TES TESC TESK1 TEX11 TFAP2B TFCP2 TFE3 TGFB1 TGFBR1 TGIF1 TGM2 TGOLN2 THAP1 THRA TIMELESS TIMM13 TJP1 TK1 TLE1 TLE5 TLR2 TLR4 TLX2 TLX3 TMED7 TMEM51 TMEM62 TMPO TNFRSF12A TNFRSF13B TNFRSF14 TNFRSF18 TNFRSF1A TNFRSF4 TNFSF10 TNFSF13B TNIK TNIP1 TNK2 TNKS TNNT1 TNPO1 TOE1 TOLLIP TOM1L1 TOP2A TP53 TP53BP1 TP53RK TPD52L1 TPI1 TPM3 TRA2B TRAF1 TRAF2 TRAF3IP2 TRAF4 TRAF6 TRAK1 TRAPPC3 TRDN TREX1 TRHR TRIM23 TRIM27 TRIM29 TRIM39 TRIM41 TRIM63 TRIM69 TRIP12 TRIP13 TRPC1 TRPC3 TSC22D1 TSC22D4 TSG101 TSKS TSNAX TSPAN7 TTC1 TTR TUBB TUBB3 TUBGCP4 TYK2 U2AF2 UBA1 UBAC2 UBC UBE2A UBE2B UBE2C UBE2D2 UBE2D3 UBE2D4 UBE2E1 UBE2E3 UBE2G2 UBE2H UBE2I UBE2K UBE2L6 UBE2N UBE2O UBE2Q1 UBE2R2 UBE2U UBE2V2 UBE2W UBE2Z UBE3A UBL5 UBQLN1 UBQLN4 UCHL3 UCHL5 UEVLD UHRF2 UNC119 UNC13B UPF1 UPF2 UPF3A USH1C USHBP1 USP13 USP22 USP7 USP9X UTP14A UTRN VAMP2 VAMP7 VASP VAV2 VCAN VCL VCP VDAC1 VDR VIM VIP VPS33B VPS4A VPS52 VWF WASHC3 WBP11 WDR48 WHR1 WNK4 XAGE2 XBP1 XIAP XRCC4 XRCC6 XRN1 XRN2 YAE1 YBX1 YIPF2 YIPF3 YWHAB YWHAE YWHAG YWHAZ ZBED1 ZBTB16 ZBTB3 ZBTB48 ZBTB9 ZFP64 ZFYVE9 ZGPAT ZHX1 ZKSCAN7 ZMYND19 ZNF408 ZNF446 ZNF451 ZNF512B ZNF598 ZNF655 ZNF746 ZNF768 ZNF862 ZNHIT3 ZSCAN1 ZSCAN32 ZW10 ZXDC ZYX

Column: 12859_2015_Article_591.nxml--Unnamed_0
Caption: of the top 1% (e.g., 15) CC-MDS proteins, 12 of them are essential genes, **9**  The top 1% (e.g., 15) CC-MDS proteins in the combined networkAKT1EGFRMAPK3TGFB1CDK1SIRT1CTNNB1MAPK1RPS27AINSUBCIGF1LYNTRAF6SRC
Genes (15): AKT1 CDK1 CTNNB1 EGFR IGF1 INS LYN MAPK1 MAPK3 RPS27A SIRT1 SRC TGFB1 TRAF6 UBC
